Gene lists read by software from the paper's tables and supplementary files (Rummagene). Names were converted to human gene symbols, whatever the organism studied; row order is not kept.

Genes (8): PPARG, FAS, CXCR4, IL6, SOCS5, CD8B, HLA-B, CD3G
Column: v1.xml-Table_3-Gene

Paper: PMC6984594
